Paper: PMC8060298
Gene lists read by software from the paper's tables and supplementary files (Rummagene). Names were converted to human gene symbols, whatever the organism studied; row order is not kept.

Column: 41598_2021_88123_MOESM2_ESM.xlsx-Supplementary_Table_2-Supplementary_Table_2
Caption: Supplementary Information 2
Genes (949): BRCC3, CALD1, ARHGEF2, HNRNPA3, RAB37, BHLHE40, KLHL42, SPTY2D1, NPAS1, NKD2, EGR4, LENG9, NUFIP2, ZFAT, ZNF621, MUC4, TIA1, POLA1, ZNF32, NMNAT1, DIPK2A, ARL5A, RCN2, ESCO2, MTMR10, ZFP36L1, BPNT2, PDGFRB, SLC30A7, UPP1, C14orf132, STRN, EIF4EBP1, UBXN7, GXYLT1, ACP2, CBX5, LRP10, SLC12A2, MIGA1, KPNA4, RTN2, TMEM144, ASNS, WNT16, KLF2, ARRDC4, SOWAHC, OXCT1, TMEM187, ALDH1L1, CACYBP, COL13A1, RPS6KB1, HERPUD1, MRPL19, GJB4, C11orf68, MTDH, ARMC8, NAA16, SOX9, CYBRD1, AP1S3, FOSB, DENND5B, RTKN2, KRT80, ING4, ZNF451, HRK, CERS6, SLC16A9, RBM27, IPO5, ESAM, DNAJC21, UBN2, DDIT4, LFNG, ERRFI1, NRP1, ATP4A, LYL1, EGR2, SCAF11, FGD4, FAM171A1, MORN4, SCAI, ULBP1, CHAC1, CTBS, EMSY, RAB18, ELK4, DGAT2, HSD17B1, SMIM45, HMGCR, OGFOD2, PHC3, SMAD9, EBF4, TSC22D3, JUN, L3MBTL3, METTL15, TOM1L2, IRS2, EVI5L, NOTCH4, ELOVL6, SRSF8, ADGRG6, ALG11, OGDHL, LMO1, ZC3HAV1, PPP1R15A, IL11, KRT7, TRAPPC6A, FPGT, MYB, KLHL5, PDE2A, CEP78, FAM24B, TMEM191B, CERS1, GPT2, MED23, SPOPL, C2CD3, LPP, FHL2, CAP2, CASP10, TEAD2, KANK3, JUND, KLRC3, IQCC, KLC3, CARS1, FOXL1, TLCD4, ARL4C, FUT1, RNF43, CIRBP, AQR, BHLHE41, TCTA, CYP17A1, GADD45A, IL6R, CPNE3, C2orf69, TMEM61, BUB1B, NAPG, AARS1, UBXN2B, FOS, GNPTAB, COMT, CPD, TOGARAM1, ARC, SPSB3, FBLIM1, NUCLEOLIN, CATSPERZ, PDS5A, WWTR1, SLX4IP, TMSB4X, PMEPA1, RAB21, HELLS, IL1RAP, ABHD17B, FGF2, MBNL1, NEBL, KATNAL1, PDLIM7, ZNF397, GNG12, TUFT1, KRTAP2-4, NCBP2, CWF19L2, RIOX2, ZNF641, FAXC, SC5D, ICE1, TGFBR1, DNM1L, CFAP77, IL15RA, PIGK, PRSS57, ATP6V1C1, ZNF837, KLHL35, NUDT4, PRPF38B, SH3PXD2A, ADORA2B, HYI, HAUS5, TET1, FBXO32, SUGP1, ARMC1, RNF223, THNSL1, RC3H1, RCHY1, ACADSB, ABHD4, PHACTR2, KDM5B, TMEM80, EXO1, PLA2G12A, LAT2, IL20RA, AQP3, PTPRH, WFDC3, CEBPB, GPR155, PSMC2, ZNF519, HAUS3, PLA2G4C, WAPL, HECTD1, IQGAP1, LAMP2, ASB10, SNRNP48, MYBPH, UTP23, CR2, TIPARP, DOCK4, PMF1, IPO7, TFRC, METTL22, RBCK1, GOLM2, MIF4GD, CAPG, KLF12, KPNA5, PPP4R2, SLC48A1, PHTF1, MORN1, DDX18, DOCK7, PPARG, ZFP36, BARD1, XRCC2, CYP1B1, METTL25B, ITCH, IER3, UBALD2, TUBE1, GPD2, SNAI2, WDFY3, EBLN2, DHRS2, MCM8, CLSPN, KRT86, PNPT1, DIO3, INAFM1, DCAF17, ATP8B1, SPIRE1, MAFF, ANKRD29, DICER1, FAM43A, SETD7, KCTD3, PTPRK, MYBL1, SEL1L, RMI1, CD68, RASGRP2, NCBP1, DDX6, KDM6B, PRSS23, TRIM24, SNX10, AJUBA, DUSP8, GADD45G, MBNL3, ERCC1, PDLIM5, ASAH1, SLC29A3, ZNF326, SMOX, CCNDBP1, NUPR1, NOTCH2, PSME4, TMEM170B, AP5Z1, EGR1, CSRNP1, CAMSAP2, RAI14, STXBP2, MAP7D3, DSG2, LAMC2, PINK1, FAM120A, PBRM1, LBR, KBTBD6, ETNK1, API5, FRAT2, TMEM42, REL, IFT20, OSGIN1, RASSF1, ZNF821, FBXO2, C19orf73, AGPAT4, SMG5, SPTB, KCNG1, TM2D1, FNIP2, CANX, RRP15, ZC3H12C, NAB1, ROGDI, CD96, SBSN, DUSP1, PRKAR2B, SMR3A, HBA2, NAPEPLD, METTL21A, CIDEC, PLAA, TM7SF2, NEK4, EML4, CAB39, ZNF678, ZBED3, LYPLA1, ANKRD11, MOG, NR5A2, GTPBP2, LGR6, BMPR1A, RP2, ZBTB17, ZMYM4, KRT19, SP4, GPAM, HNRNPU, DOCK5, CGB2, MOB1B, TCEA3, DHRS3, MGP, SESTD1, SRSF1, DCP2, AMMECR1, NAP1L1, IFIT2, DOK7, ZNF430, CLCN5, TMEM129, NUCKS1, WWC2, DIS3L2, OSBPL1A, TMEM17, LRRC8B, FAM3C, ALG10B, SLC26A2, PTPN11, ZNF100, KIF16B, SGTB, ZDHHC20, RABL2B, SLCO1B3, EDNRA, TRIM37, ACOT8, RABGAP1L, YME1L1, TSLIG3B, GPR180, ATP6V1E2, FDX1, KRTAP2-3, PSMD5, XRN1, DNAAF19, ZCCHC2, UHMK1, NRG1, DOCK9, CAMTA1, CFL2, MOAP1, UTP14C, MACIR, TPD52, FNBP1L, ZNF652, AKR1B10, ANGEL2, SNCG, DYRK2, TGS1, GALK1, NFIX, COX16, BMAL2, ST13, DENND4C, ISL2, SLC7A11, HS2ST1, SLC43A1, CAMK2D, SGK3, DUSP5, NAA35, BFSP1, RDX, PEX11G, STC2, ETV5, UGDH, CUL4B, GLCCI1, BMP5, EDRF1, PCM1, NIPAL1, GPRC5A, SLC32A1, PM20D2, G3BP1, REST, RPRD1A, UQCRB, ATF4, USP37, PPM1M, IPO11, MAN1C1, TJP3, C2orf68, HOXB9, CBX4, CDK6, PIP5KL1, ACVRL1, SLC6A9, ANP32E, HSPA5, POGLUT3, SNRK, PTP4A3, BCDIN3D, PPP2R5B, ZNF425, LETM2, SH3GLB1, NUS1, XPR1, HYAL1, SIRT6, TUBD1, SIRT4, ZNF286A, DNAJC3, HSPA4, STRA6, BRIP1, TTC39C, FYN, USP38, LYRM7, SPP1, IFI44, LIMS1, UGGT1, HIPK3, SOAT1, GJB3, MKLN1, CEP20, MPZL2, SUPT16H, TMBIM4, AXIN2, NFKB2, CDC42EP1, SLMAP, TP53INP2, ZNF365, CD24, TMPO, ASS1, VCPIP1, ATF3, RPS6KA2, LAMB3, H1-0, HDAC2, RLIM, SCARB2, AP4E1, ATG13, YARS1, MTMR2, NRL, FAM217B, TNPO1, HIBCH, ADAT2, SAMD5, ARTN, CYB5B, SCAMP1, MINDY2, NAA50, TMEM266, TRIM33, CXCR4, ZNF727, HYCC2, LRRFIP1, CSH1, YIF1B, EIF4B, RFC3, TMEM18, WNT6, CFAP97, KRT15, DIABLO, VILL, MMS22L, CDC50A, ZNF280C, CHIC2, NCOA3, GASK1B, ZBTB24, IL17RD, PVR, PGPEP1, TRA2B, SYNPO, CBR4, MKI67, RBMXL1, ABTB1, BLOC1S6, CASZ1, EIF5, PNRC1, PNN, TRPC1, GTF2A1, APOLD1, GOLT1A, TOPBP1, LNPEP, OLA1, RAET1E, PRH2, DACT3, FAHD2A, KALRN, RBMS1, SPIN4, ODF2, TCP1, SYN2, FBXL17, GLYCTK, TMEM268, PRKD3, MFAP3L, LBX1, NFE2L3, ZNF655, GDF15, PGM2L1, PCK2, ACTMAP, WASHC5, PTBP3, PROCA1, CBLC, HEATR5A, SETDB1, ITSN1, SLC3A2, PTAR1, CDKN2B, EREG, SESN1, ZNF516, IL23A, UBASH3B, POLR3B, DDIT3, PPP6C, YTHDF3, EIF1AX, RGS5, LRRC58, ERI1, CCSAP, TRAK1, TIGAR, RB1, RGS16, TSPAN1, LNPK, TRIB3, LYRM2, KRTAP20-2, GFPT1, BEX2, SWAP70, TMED10, DDX21, IER2, HSPA1B, SLC41A3, HOOK3, MIMS1, COBLL1, GRB7, MAFB, ISG20, ITGAV, PRKCI, PDGFB, CDK18, OTUD4, RABL3, TRPV2, MAPK9, PMAIP1, UBE4A, TMEM79, PRP4K, AFAP1L2, TLX3, GAS2L3, RAVER2, MRC2, HBE1, RNF141, FMR1, OR1L6, GAREM1, IFIT3, EMP1, JDP2, FLYWCH1, SERPINA5, IFT140, CC2D2A, MBTPS2, MCMBP, TMEM64, VAV1, WDR36, IKBIP, ADM2, EPHA2, ANO6, ELP1, RBM12B, SESN2, ZNF473, SCN4A, ABTB2, PIGX, MGA, FHIT, ERCC6L, KRTAP3-1, TMEM209, CRYM, STPG1, EIF5A2, TMC8, HOOK1, GREB1L, MYO5A, ATP7A, PRDM16, PHLDB2, KIF11, MDFIC, PLSCR1, HEATR1, CXADR, SLC5A3, TTF1, SPAST, KRTAP9-1, PPP2R3A, BBC3, SPRTN, OVOL2, WDR45, ERVMER34-1, IREB2, ISL1, KRTAP3-2, MOB1A, PLEKHA1, TNKS2, PDE4B, AK8, MBNL2, INTS2, MYEOV, FLNA, RIBC2, SLC7A2, SYTL3, ICAM2, CARD8, AKAP12, MIA3, PRKACB, SNTB2, IPO8, PRCD, UBA6, UBE2J1, CCNE2, PRPF40A, ITPRIP, ARHGEF26, PLK3, LYRM9, PLAU, ZNF280A, DPP8, PTPRU, TAF9B, MFNG, FLNB, KLHL8, TIMM44, MBD6, DNAJC10, MXD4, SH3GL3, SMAD4, PRPH, BTG1, VMA21, NSD3, FSTL3, RGS9, LRPPRC, TNFRSF12A, PGAP1, CTF1, DDX46, ITGB1BP2, TMEM88, NETO2, KLHL23, MAP4K4, KDM4A, MGLL, CYS1, APOBEC3C, FAM161A, STXBP5, GNAI1, TYSND1, NAA15, ZNF282, LCLAT1, RPS6KA3, IL20RB, NFKBIL1, GFI1, LY6K, ARID3B, PDZD8, SSR3, GPR137, ENDOV, LDAH, REV1, GDAP1, VEGFA, LPCAT2, FGF19, WTAP, RNF7, DDB2, CSTA, KITLG, CERT1, HACD2, ARHGAP11B, UTP20, CLOCK, ZNF446, CLIC3, RBM26, PDE3B, FGF9, CALCOCO1, DNASE2, ADAMTSL2, SGIP1, ZNF416, PIK3R1, CALHM3, SELENOI, CYP2S1, ZYG11B, KLF4, CHD7, SSR1, TMEM237, HOXA13, ZFYVE1, RIBC1, RPL28, SLC7A1, B3GNT5, MAP3K20, PCYOX1, LIMS2, BCAR3, TP53I13, SLC4A7, HIP1, HSD11B1L, NR3C1, LCOR, HLA-DOA, PSAT1, NOL10, BCAP29, STAG2, TENT5A, JUNB, BTBD7, SIKE1, PHTF2, SAT1, CCNB1IP1, LIN37, SPTLC1, CENPI, ANXA2, STOX2, TRDMT1, YPEL5, SMURF2, ELL, BBIP1, SLC7A5, FAIM, SRRM3, PRKAA2, EIF2AK2, ZDHHC2, SEPTIN11, HSPA4L, BMI1, SIX4, USP9X, APPL1, ODAD4, PARPBP, STYX, MBOAT2, RAB22A, LINGO1, THAP5, AGPS, SEC24A, METTL27, PHGDH, HSP90B1, KCTD12, ARL14EPL, VGF, SEH1L, DYNLT2B, LARP4, LACTB, TMEM270, TSPAN10, THAP10, TCAIM, COX19, CTR9, CD109
